Paper: PMC12143954
Source: Rummagene, which extracts columns of genes from supplementary tables. Genes are given as human symbols even where the study used another organism, and not in the table's order.

Column: IJG2025-9956789.nxml-Table_2-Gene
Genes (6): AKT1, CCND1, ERBB2, MMP9, PTGS2, TP53
